Gene lists read by software from the paper's tables and supplementary files (Rummagene). Names were converted to human gene symbols, whatever the organism studied; row order is not kept.

Genes (5): RORA, CRY2, RORB, NPAS2, BMAL1
Column: v1.xml-Table_2-Genes

Genes (10): PER2, NPAS2, CLOCK, CRY2, CSNK1E, RORA, BHLHE40, RORB, BMAL1, PER3
Column: v1.xml-Table_3-Genes

Paper: PMC5010362
